Paper: PMC10311070
Source: Rummagene, which extracts columns of genes from supplementary tables. Genes are given as human symbols even where the study used another organism, and not in the table's order.

Column: Table1.docx-0-Gene
Genes (15): DPYS, ESPN, SLC45A2, CC2D2A, F10, SLC4A1, GRHL3, F8, CYP4V2, SKIC3, AP3B1, MYO6, RPL3L, TCF20, MUC1
